Paper: PMC9573950
Source: Rummagene, which extracts columns of genes from supplementary tables. Genes are given as human symbols even where the study used another organism, and not in the table's order.

Column: Table2.XLSX-Sheet1-hypoxia_related_genes
Caption: Click here for additional data file
Genes (200): TMEM45A, CA12, PPP1R15A, SRPX, GAPDHS, PGF, GYS1, JUN, PGM1, HAS1, ANKZF1, B4GALNT2, UGP2, PIM1, TKTL1, COL5A1, VLDLR, EFNA3, CCN5, ACKR3, AMPD3, BCL2, FOSL2, CDKN1B, MT1E, KIF5A, SLC6A6, ANXA2, SLC2A1, PYGM, HS3ST1, VEGFA, ISG20, TPI1, SLC25A1, GALK1, GPI, HSPA5, ADORA2B, S100A4, TIPARP, PGM2, PPP1R3C, GBE1, BNIP3L, PPARGC1A, PDK3, IL6, SIAH2, GRHPR, AK4, MAFF, SDC3, CAVIN3, MAP3K1, ERO1A, NCAN, ERRFI1, BHLHE40, IDS, FBP1, PPFIA4, RRAGD, DPYSL4, GPC1, GPC4, RORA, SELENBP1, PNRC1, B3GALT6, ETS1, PDK1, STC2, CDKN1C, LDHA, GLRX, EFNA1, SLC2A5, EXT1, SAP30, PGK1, MT2A, MYH9, SLC2A3, NR3C1, CAV1, STBD1, ADM, PKLR, LDHC, NEDD4L, CP, PLIN2, SULT2B1, PFKP, EDN2, NOCT, NAGK, PCK1, ALDOC, FAM162A, HK2, SERPINE1, FOXO3, BCAN, HEXA, MIF, BRS3, STC1, IER3, SCARB1, NDST1, GAA, CAVIN1, TPD52, SDC4, CCN2, CHST3, HACL2, HOXB9, NDST2, GAPDH, PLAUR, P4HA1, SLC37A4, ZNF292, IRS2, DDIT3, IGFBP1, KLHL24, GCK, HK1, ATP7A, VHL, HDLBP, FOS, EGFR, ANGPTL4, DDIT4, CSRP2, LARGE1, BGN, NDRG1, ATF3, PHKG1, DCN, CDKN1A, GPC3, LOX, ZFP36, PGAM2, WSB1, LALBA, BTG1, PFKFB3, CCNG2, TGFB3, ALDOA, INHA, KLF6, PKP1, RBPJ, DUSP1, PAM, P4HA2, TPST2, ALDOB, DTNA, SDC2, GCNT2, CASP6, NFIL3, XPNPEP1, JMJD6, HMOX1, LXN, ENO2, MXI1, TGFBI, PDGFB, PRKCA, ENO1, TPBG, PFKL, TES, ENO3, IGFBP3, F3, AKAP12, CHST2, PLAC8, KDM3A, TGM2, CITED2, CCN1, KLF7, KDELR3, TNFAIP3, PRDX5, CXCR4

Column: Table1.XLSX-Sheet1-immport-_related_genes
Caption: Click here for additional data file
Genes (1361): PMCH, EGF, MLN, CNTFR, IFNA10, PLTP, FPR2, CD320, SDC4, MSTN, IL26, NODAL, EREG, TGFBR3, PSMD4, CD48, LYN, VCAM1, MALT1, STING1, FGF9, SDC3, GDNF, DEFB105B, BMP8B, TNFRSF6B, FCN2, CIITA, ACTG1, IL20, LTBP4, ITGB2, ARAF, TRHR, PYY, TNFRSF11A, LOC102724971, AKT3, CGB8, SEMA7A, IL34, PLAU, VIPR2, CD8A, HBEGF, CMTM1, HTR3E, NR3C2, PLXNA3, SEMA3F, PGRMC2, DEFB107A, ORM1, CBLC, AZGP1, THBS1, BMP1, TGFBR2, TFR2, CXCL2, FGF3, CRLF1, PTGS2, FPR1, TK2, CXCL3, FGFR3, SORT1, GAST, BPIFB6, MAP3K14, RXFP1, IL36B, LCP2, COLEC12, RBP2, TMSB15B, S100A2, CSF2, KITLG, DEFB123, GZMB, APOD, PML, ESM1, ADA2, KIR3DL3, HSPA1L, HLA-DOA, NCOR2, RLN1, RFXANK, UNC93B1, HDGFL3, F2RL1, GDF15, LHB, IRF3, GDF7, BPIFA2, NFATC2, NR1D2, CD3E, CAMP, IFNA13, CALCA, FGF17, VEGFC, MMP9, APOM, RORC, SPINK5, IL17RE, MTNR1A, CCN1, BPIFA3, KLRC3, PLCG2, DEFB134, PIK3CA, IL38, GUCA2A, CCR4, BRAF, IL33R, NPPC, IL11RA, PTAFR, GBP2, IL17RC, EBI3, TNFRSF13C, HMOX1, TMSB4Y, CRHR1, CRLF3, RAET1G, RASGRP1, TIE1, FGA, TPT1, CXCR4, HSPA5, ISG15, BMP5, CTLA4, CMTM4, PTN, IRF5, LPA, GPR17, GCGR, DEFB114, APLN, PTPRC, CD40LG, NFKBIB, HLA-DOB, PPP3CB, NEDD4, PPP3R1, AMH, R3HDML, LEAP2, BPIFC, PAK3, PGR, S1PR2, DEFA5, KLKB1, CGB1, RXRB, THRA, RORB, NCK2, FCGR3B, IL36G, TNFSF12, NCK1, RABEP2, DLL4, C8G, CTSS, HTR3A, PLCG1, DKK1, FABP2, PRKCA, TNFRSF25, DEFB132, LCN15, CCL19, CXCL10, SEMA3G, ERAP1, UTS2, OSMR, PCSK1, LEFTY1, NR2F1, AGRP, S100A16, PLXNB1, CHP2, TYROBP, AKT2, TNFRSF18, FGF21, IL12A, CYLD, FGR, S100A5, OPRM1, EDN2, PRTN3, IFI30, CASP3, IL5RA, EDN1, PPP4C, S100Z, KNG1, IL10RA, GHSR, CGB5, PIK3R5, IL18, ANGPTL2, CCL2, PTGFR, PDGFD, PROK2, CTF1, LECT2, SEMA3E, EPGN, BECN1, JUND, SLURP1, JAK1, OGN, LCNL1, VAV2, INSL4, PLAAT4, CRLF2, UCN2, NMBR, HRG, GRAP2, RAET1L, BMP10, HTR3C, PDF, FGF5, GPER1, IL1RAP, NAMPT, FGFRL1, GPHB5, SLC10A2, PTGER3, IL37, TEC, LTBP3, GALR3, INSL6, GREM1, RAET1E, MAPK3, IFNA7, DCK, CD40, FGF18, SBDS, AVP, SEMG2, LEFTY2, CD1D, SERPIND1, RNASE3, SRC, GPR32, CD244, LAT, IL12RB2, NR4A1, IL36A, CGB7, MX2, PRDX2, ANGPTL5, RARA, SDC1, ADM2, FABP6, IFNE, IL10, CCL13, CCL8, PLAUR, GRK2, NGF, AMELX, SFTPD, CSF3R, BMP15, DAXX, CXCL12, LACRT, IL25, RFX5, NFATC4, FOS, GNAI1, MAPT, RABEP1, IFNB1, JAG1, INSL5, BTC, MDK, CCL4L2, RLN2, BCL3, CD209, FGF7, TNFSF4, IL9R, SSTR5, SH2D1A, IL7, ADRB2, NDP, NTS, HRAS, PIK3R2, RFXAP, MC3R, RELA, UMODL1, LGMN, SOD1, FGF16, CD1C, ANGPTL7, FIGNL2, MUC4, TGFB2, CALCR, SEMA6D, NR4A2, RBP5, SOS1, NR1H3, TMPRSS6, MAPK8, IGK, MIF, CCR8, MC4R, SYTL1, TSHB, CXCL16, PDGFRA, PTGER1, PLXNA2, LYZ, CCL3L1, ROBO3, AGTR2, SPAG11B, GLP2R, ANXA6, DEFB130A, ACVRL1, TRIM22, LIMS1, TRIM5, IKBKE, TYK2, ADIPOR2, IREB2, SHC3, IFNA1, S100A7A, CR2, NPY, SEMA3D, IL1RN, S100A12, OASL, CAT, CCL22, GIP, GH2, BMPR1A, CTSE, PSMD8, STAT3, IL36R, MTNR1B, IL13RA2, PTGER4, CXCL8, HSP90AB1, INHBB, CBL, CD3G, PIK3R1, NGFR, CCR9, NRG2, SOCS3, NCR2, COLEC10, GMFG, SEMA4G, PRKCQ, KIR3DL2, BACH2, FGF22, MASP2, MR1, PGLYRP3, CCL15, SLPI, THRB, BTK, KIR2DS1, SLC40A1, SEMA6B, RHOA, DHX58, APOH, ULBP2, SST, CD8B, DEFB115, TNFSF18, CTSG, RNASEL, TNFSF13B, RBP7, AIMP1, ISG20, INSR, ZAP70, CCR5, NOS2, DEFB112, GREM2, NR1H4, NFKBIZ, CCL7, PDGFRB, CD1E, HSPA4, LBP, DEFB113, SEMA5A, SOS2, VEGFB, ACKR1, HSPA2, DEFB126, RNASE7, FGF6, CSH2, AEN, MAVS, TNFSF8, IL1B, LIFR, CCL4L1, LILRB3, CHUK, NR5A2, GIPR, DEFA6, PPP3R2, IL17RB, MICA, ADIPOQ, NCR3, TNFSF14, IL21, OXTR, IL13RA1, CALR, IL12B, ISG20L2, IL23R, ADM, TNFRSF10C, BMP7, PSPN, CLEC4M, CXCL14, BMPR2, GHR, DEFB119, XCR1, CDH1, AP3B1, DEFB107B, NFYC, BPHL, BPIFA1, PSMC4, HLA-DQB1, IL27RA, SEMG1, PIK3R3, LMBR1L, PPP3CC, IL33, PENK, HLA-DPA1, NR2F2, GDF11, FGF13, PLSCR1, AGER, TAP1, HSPA1B, CXCR2, FGF19, TNFRSF9, BMP6, CMTM7, CCL18, TLR8, UCN3, CTSL, NOX1, CHGB, BPIFB3, NR4A3, CALCB, PSMD1, IL17D, MMP12, CREB1, VIPR1, SEMA4A, TAPBP, LEP, FGFR1, NLRX1, OPRD1, NR1I3, CANX, PDGFC, PPARA, CD74, NCR1, ADCYAP1R1, ULBP1, IL1R2, LCN12, PPARD, TNFSF13, LTB4R2, ENG, IKBKG, IL2, CCL5, DEFB124, IFNGR2, NRP1, BMP8A, XCL1, ARG2, NR2F6, PTH, IL17RA, CCL28, SEMA3B, ANGPT1, RARG, S100A8, CCL16, CD4, NFKBIA, MAPK14, PIK3CB, S100P, TNFRSF1B, KCNH2, ABCC4, CD1A, RETNLB, S100A14, QRFP, CX3CR1, HSPA8, BMP3, CRHR2, IL9, KLRK1, CCR10, HLA-DPB1, PRKCG, IL7R, CXCL9, HLA-DMB, CDC42, SSTR2, CCL1, TXLNA, AMHR2, PGLYRP2, TKFC, PRKCB, ELAVL1, CXCL6, CMKLR1, SEMA4B, NOD2, EDNRA, APOBEC3A, BCL10, PTHLH, IFNA6, BRD8, F2R, NOX4, SEMA6A, SCT, TNFRSF12A, GDF6, MPO, FURIN, CCL4, EDNRB, GNRHR, KDR, SHC2, HAMP, TAFA1, RIGI, PTX3, RAC3, CSRP1, CD81, OGFR, PRDX1, MBL2, OLR1, IFNAR2, IL15RA, CMTM5, AVPR1B, IL6ST, PDIA2, RNASE2, PDIA3, TNFRSF8, PLA2G2A, IFITM1, CXCR5, MYDGF, IFNLR1, IL4, LTBR, PSMD14, IL17F, IL2RB, FASLG, FLT1, VTN, IDO1, IFNA8, ELANE, KIR2DS4, PLXNB2, DEFB108B, DEFB128, IGF1R, TNFRSF17, FAM3D, FSHB, APOBEC3C, DEFA4, EPOR, THPO, NR2E3, HSPA1A, GPI, SAA1, PLXNC1, NFATC3, LIF, TNFRSF14, PSMC2, IRF9, VEGFD, WFDC2, BPIFB1, NR1H2, CNTF, AGTR1, IL17RD, CD247, CD70, CSH1, TRPC4AP, NFATC1, CCL23, DUOX2, KL, IFNA2, PSMC1, CYBB, SOCS1, PLXNB3, CHIT1, CST4, IL6R, FABP7, HTR3D, ESRRB, ACKR3, TNFRSF19, HNF4G, APOBEC3G, SEMA3A, TAFA3, TNFRSF11B, TFRC, GNRH1, REG3G, TGFBR1, AVPR2, NR1I2, ACVR1B, PI3, NR2C2, NUDT6, IL1R1, PPY, IKBKB, NDRG1, CX3CL1, FABP9, MAP2K1, NENF, FCGR3A, GCG, S100A6, CCL27, FGFR4, PTPN11, CCL24, CD22, CMTM6, FCER1G, NR2E1, INHBE, APOBEC3H, DCD, ICAM1, IL24, FYN, MAP3K8, NTF3, OSTN, CCL11, CALCRL, NR6A1, OAS1, IFNGR1, PCSK2, BDNF, HLA-DRB1, GALP, IFNA21, C5AR1, APLNR, PSME1, CD79B, TNFSF9, ANOS1, SCGB3A1, HLA-DRB3, REG1A, NRG1, ALB, MSR1, TAFA5, PSMD10, CMTM3, BMP4, STAT1, HCK, TXK, IFNAR1, LCN2, HMGB1, FGF2, SLC11A1, TNFSF10, OPRK1, FGF14, NOS1, IL31, KIR2DL4, FAM3B, ECPAS, MX1, FGF12, ECD, PTH2R, CARD11, IL4R, LMBR1, TYMP, ORM2, FGF20, LEPR, SDC2, HLA-DRA, NR5A1, PSMC5, LOC105379528, FCGR2B, PRL, ANGPTL3, SEMA4D, PSME2, CCL26, FABP5, SEMA6C, FGFR2, PIK3CG, ANGPTL4, HLA-G, LTA, CSF2RA, CXCL5, AREG, FGF10, CSK, CGB2, TMSB10, GNLY, IL11, CD19, CGA, C5, CCN2, RAC2, NEO1, S100A1, SLIT1, VIP, NMB, B2M, PMP2, S100A10, CD28, PROK1, SEMA3C, RLN3, AZU1, ANGPT4, EPO, CMA1, NR3C1, ACVR2A, TAC1, JAK2, IL23A, TLR2, ZYX, DEFB103A, OBP2B, GAL, OSM, SP1, VEGFA, TBK1, STC1, GRP, PDGFRL, KIR2DL3, TNFRSF13B, PTK2, CYSLTR2, ADRM1, FSHR, SHC1, SEMA4C, GDF1, RAC1, GDF10, GHRH, S100A11, BST2, ESR2, PTGDR, NFKB1, ANGPTL6, CXCL17, HTN3, IL17C, PIK3CD, CD1B, BID, TCHHL1, IFNA5, CSF3, CD3D, S100A9, HGF, MPL, PTH1R, PRLH, AVPR1A, KIR2DL5A, IFNK, UBR1, IL3RA, DEFB105A, S100G, ESRRG, PNOC, NOX3, CCK, STAB2, KLRC4, ICOS, IL36RN, BPI, LHCGR, JAG2, PSMD13, MCHR1, HLA-B, NR0B2, IRF7, PF4V1, TAFA4, DES, IFNA16, MUC5AC, IL22, CCRL2, TGFB1, GFAP, GHRL, OBP2A, IL10RB, SFTPA2, CLCF1, PRF1, NPFF, SH3BP2, IL16, TNF, TNC, CXCL11, AQP9, HDGF, LALBA, AHNAK, ARTN, IL18R1, DEFA1, MAPK1, TSLP, MANF, SSTR1, DEFB116, MET, IL17A, CRIPTO, TRAF3, SAA2, TACR1, ITK, CSF1R, IL15, KIR3DL1, INS-IGF2, TRIM27, ANGPTL1, BPIFB2, LTB, PSMD7, CER1, SKIC2, LRSAM1, CSF1, CKLF, VIM, HLA-F, EIF2AK2, EGFR, CXCR6, CACYBP, RXFP3, HFE, GDF9, HTR3B, PGLYRP4, SCG2, HLA-DQA1, DUOX1, RBP4, NFYB, NR2C1, NR1D1, DEFB110, PTGER2, CRIPTO3, NPPB, VGF, RXRG, PSMD6, CCL25, DEFB131A, CCL21, TNFSF15, TGFA, ACO1, PTGDS, CCR7, DEFB129, PTGDR2, NRAS, INPP5D, TNFRSF10D, TMSB4X, PDCD1, DEFB106A, NRG4, PSME3, CD86, IFNG, PDK1, NFAT5, CHGA, IL32, LCK, TNFRSF10A, IL22RA1, MAP2K2, IL27, PPP3CA, HLA-DRB4, IL17B, HLA-DRB5, IFNL2, IFNA14, FGF1, GNRH2, RAF1, S100B, PLXNA1, LCN8, ITGAL, TANK, CRP, CD14, TSHR, GSK3B, TLR4, FLT3LG, C3, CYSLTR1, CDNF, LGR5, PDGFB, INS, SEMA4F, IL2RA, PAEP, KLRC2, LGR4, C5AR2, PAK5, FGF8, AGT, IL5, EPPIN, IFNA4, S100A13, CBLB, PGLYRP1, IL31RA, CD72, TRH, IFNW1, CCR6, CXCL1, GLP1R, CSPG5, IFNL3, CTSB, CCL20, RXRA, TGFB3, GDF5, MARCO, RORA, LTBP2, CRH, VAV1, RBP1, UTS2B, UBXN1, HNF4A, PTPN6, A2M, NRG3, PSMD11, NPPA, KIR2DS5, PSMB8, TNFRSF4, FCGRT, SCTR, NR0B1, AKT1, MCHR2, WFIKKN1, CDK4, DEFB104A, CCR3, CCL14, LCN6, S100A7, GMFB, GPR33, HTR1A, TLR1, DEFB104B, BIRC5, IFNL1, CD79A, MC1R, HLA-C, KLRC1, GALR2, IL13, FABP12, SPAG11A, OSGIN1, DEFB103B, IGL, DEFB136, IFIH1, CRABP1, AMBN, PAK4, PSMC6, FABP3, INHBC, LCN1, BMPR1B, MLNR, CXCR3, CLDN4, ZC3HAV1, PPBP, POMC, TINAGL1, ERAP2, PTH2, CXCL13, NOD1, DEFB1, DEFB106B, IRF1, S100A3, DEFB121, NPR1, IL1A, TAFA2, IGF2R, FAS, LANCL1, IL6, ACVR1C, GHRHR, CCL3, SH2D1B, HLA-A, HLA-DMA, TAPBPL, S1PR1, HSPA6, ACVR2B, CSHL1, PGC, ICAM2, SLIT2, GDF2, PPIA, ADRB1, XCL2, CCL17, TUBB3, MC2R, NFKBIE, INHBA, IL18RAP, FGF4, IGF2, IGH, PAK6, VDR, DEFB127, INSL3, PSMD5, HSP90AA1, TCF7L2, TEK, CELA1, IL2RG, OXT, SHC4, SPP1, CLEC11A, STC2, NRTN, IL21R, IAPP, DEFB125, HJV, LCN10, PPARG, HCST, IL19, CSF2RB, PRLR, IL22RA2, TPM2, MASP1, FLT4, SECTM1, LRP1, LTB4R, ESRRA, ZC3HAV1L, ARRB1, KIR2DS3, WNT5A, LTBP1, TAP2, KIR2DL2, ILK, CORT, ROBO1, FAM3C, TOR2A, BPIFB4, GDF3, NFYA, MIA, IL12RB1, GRN, TNFSF11, TNFRSF1A, SLC22A17, OPRL1, HTN1, CCL3L3, ADAR, LGR6, PAK2, NOX5, GKN1, PRLHR, IL20RA, KIR2DL1, ELN, PI15, PTK2B, IGF1, DDX17, FLT3, RXFP2, PGF, VAV3, TLR3, ADIPOR1, PLXNA4, LTF, SERPINA3, TG, CCR1, EED, NRP2, SLC29A3, PSMD2, IL3, ESR1, RELB, INHA, TLR7, CRIM1, TNFAIP3, CRABP2, PF4, GPHA2, FGF11, RARB, RETN, ROBO2, DEFB4B, MICB, LCN9, RSAD2, CMTM8, IFNA17, RASGRP3, FABP4, PDGFA, CMTM2, ULBP3, PROC, NPR3, DEFB118, HLA-E, PROCR, TNFRSF21, KRAS, AR, SFTPA1, ITGAV, SYK, HDAC1, C3AR1, BMP2, PLXND1, DEFA3, KLRD1, FGF23, BLNK, DMBT1, SEMA5B, ACTA1, NTF4, GRB2, UCN, IL20RB, CETP, PSMC3, PAK1, JUN, EDN3, GH1, TNFRSF10B, APOBEC3F, PSMD3, PDYN, HLA-DQA2, TMSB15A
